Paper: PMC12552850 (part 1 of 2)
Source: Rummagene, which extracts columns of genes from supplementary tables. Genes are given as human symbols even where the study used another organism, and not in the table's order.

Column: supplementary_tables.xlsx-S7-Unnamed_4
Genes (148): ICA1L RCL1 DDN FBXW4 TBX3 GNRH1 YPEL4 SMARCAD1 LRRC9 PEMT ASPHD1 HLA-G ZCCHC24 PRRC2A SMAD3 DOCK3 NAA38 CCDC170 SIRAL2 ITIH4 SNRNP70 HLA-A GLDN CLP1 ZNF324B ESR2 CHAF1B DENND2B NEGR1 KCTD13 IGDCC4 PDLIM5 DGKZ CRADD SLC26A2 SPCS1 RTN3 PTPRM PDE6G MEPCE HSPA1L MYO1A VEPH1 ANKFN1 RERE ATE1 CTBP2 STIMATE LCORL CRHR1 SEC16B PIAS2 NSF HSPA1A SATB2 FTO CORO6 PCGF3 CDC25A FAM186B HDAC5 MAP2K5 SSH2 ABI2 ITCH TIGD6 FAIM2 OSBP2 PCDH20 RAPH1 RAPSN TET1 TCF25 BAG6 BAHCC1 LMX1B RND1 GTF2I PDE7B CADM1 ZNF318 RNLS SOX6 KCTD9 PTPRJ WDR12 SOCS2 PCMTD2 GHR CELF1 MNAT1 KLF12 PEX2 FOXO1 TIPARP CRIP3 IKZF4 GLT8D1 SMG6 CIMIP7 DDX23 FCHO2 MUSTN1 SCUBE2 RBM6 CHRM4 GPR139 BMP2K TRAIP THADA TMEM135 ARID1A FKBP4 RSF1 TCF4 SCMH1 ARMH3 SLC22A7 ANAPC4 PRPH SLIT3 TNNI3K SRCAP SPINDOC NQO1 MDK HOATZ DYM ZC3HC1 RMI1 COPZ2 PRPF40B BDNF NMT1 BMERB1 PPP1R35 MFAP3 SMARCD3 TACR3 PRPF40A HNRNPK GAB2 CACNA1C SNX11 CHD4 GRB10 DCAKD N4BP1

Column: supplementary_tables.xlsx-S9-Unnamed_4
Genes (77): TSR1 VASN ZNRF3 RAPH1 RREB1 ZNF704 RBM5 MAPKBP1 PTPRJ MARF1 UBE2L3 BMERB1 DEPTOR PRSS16 FGFR1 FAAP24 RBM6 SETD2 BMP4 PITPNB DDX5 DOCK3 BRCA1 SIK3 NISCH FAM227A BIRC6 DNAJC11 EIF5B HCAR1 SNX29 TIPARP ANAPC4 KDELR3 ACOXL HOXD3 HELB CEP95 SURF1 MCM8 ZNF638 DDX17 C11orf58 SIRAL2 CHD4 TRIOBP YBX3 CORO7-PAM16 SPIRE2 CDC25A TNNC1 SURF2 AXL L3MBTL3 BCL2L11 GSPT1 TMEM150B GEMIN5 FOXP4 POU5F1 GNRH1 RPL7A NOL12 KCTD9 SUN2 ERLIN1 BRSK1 CORO7 KPNA3 ZSCAN9 SOX6 CDK2AP1 RHOA SGSM2 UROC1 RHPN2 ZNF341

Column: supplementary_tables.xlsx-S15-Table_S15_Significant_gene_associations_with_AAM_identified_by_MAGMA
Genes (1440): FBRSL1 MSH6 NR5A1 ARL17A PIGU NTAN1 ST3GAL2 U2AF1L4 SATB1 TPM3 CHRM4 ZNF696 DCAF1 SLC26A6 MYL1 C1QTNF4 INSYN2B CACNB3 DLGAP1 NPIPB8 ARL6IP6 TCERG1 KLHL26 FBXO38 CSPG5 UBE4B ALAS1 WWC1 RCC1L SLC2A13 MST1R ATP5PO PHF2 PSORS1C1 NISCH WAC PPIB ORC1 SDF2L1 CALCR PPP3CA CC2D1B FNBP4 SNAP91 TRIP4 DCPH1 SNX11 TSC22D4 PILRB FNDC9 NICN1 RIC8A DNAJC6 ECPAS PHGR1 ACP1 ZNF521 NR1H3 SEC16B VAC14 MEIOC MTA3 ZNF652 BCL11B PLEKHA7 RANBP17 GAPVD1 RAB23 SLF2 MACROD1 DYNC1I2 AMT PCDH9 HLA-C WIZ IER5L TMEM160 CORO6 AS3MT PROSER3 SGIP1 PPRC1 UBA7 KCTD10 GADD45G ZBTB37 AFF4 ST18 GPC2 CPNE4 ELOVL1 SHISA5 SKAP1 BAHCC1 PVRIG CDC20 EYS JMJD7-PLA2G4B FZD1 CLDN14 MAP4 TEAD1 IGF1R SOX6 APEH NSF GSK3A RDH16 INO80E USP19 PTK7 ATRIP CALHM3 NIM1K KCNH5 NR6A1 USP35 AZGP1 MPL KLHDC8B HIP1 FAIM2 CCDC85A PTRHD1 MDK CEP131 STOML1 XPO4 RRP36 ZNF341 JTB OAZ2 KISS1 FAM163A JMJD7 SPI1 POU5F1 CBFA2T2 FAM13B PDLIM5 USP34 FBXW8 MAPK1 LINGO2 INHBA ASIC2 FAAP20 DLG2 EFR3B TNNI3K ASCC3 PDE4D ARL14EP BLNK LSAMP MCMBP RNF40 HINFP WWOX ZNF518A GPATCH3 FOSL1 GTF3A GALR1 CTSK CDC42SE1 AGXT2 WWP2 PLXNB1 DNAL4 DNASE2 TRIM73 GNGT2 XPR1 CCDC71 SSBP3 NPAP1 ST8SIA5 MYOT UGCG IGFLR1 MBD5 SENP6 TRA2B EIF4G1 AGBL2 HP1BP3 MMAB IMPG1 INSR KDM4B FRRS1L RPS26 BBC3 HLA-DRB1 CPLX1 MAPKBP1 MLST8 SAR1B TFAP2B NOL4 GLDN KCNA1 ARHGAP33 MAPT DNAJA4 RORA DEGS2 MICB ZBTB32 KIF3B SP3 SLC16A6 SIX6 POC1A PCSK2 REEP2 MAPKAP1 FIGN CRHR1 MTSS2 ETNK2 HNRNPR FKBP11 AGER LIN28B CHP1 KLF12 GRB10 MBNL2 CADPS2 FAM161A RUFY1 HTT COPS7B PAGR1 RNF123 COG6 UNC79 DLGAP2 CRADD EEFSEC ZBTB20 TRIM39 C19orf47 BAG6 RBBP9 BCL7A SAE1 LIN37 DSCAM RB1CC1 LCORL SHOC1 NOP58 UTS2 EEF1B2 TCF20 NPAS3 RUVBL2 ERICH3 HLA-B SLC27A5 KCNK7 WDR25 AKR7A2 LARGE2 FSHB YWHAB MKRN3 ABITRAM KPNB1 GDAP1 MCHR2 GNAQ BBS9 ARHGAP1 GRM1 IER3IP1 ZC3H4 FANCA CADM1 WDR43 GDPD3 CNNM2 FHIT SKOR2 PTPRJ DDN RPL4 ADAM19 ZNF292 DGKB CACYBP SPPL2C MANSC4 GPR45 BCL11A THOC1 PAPPA2 WDR6 FARSA GPR83 PCDH20 TAC3 FPGT-TNNI3K MSH5 POPDC3 DENND10 TENT4B LSM5 N4BP2L2 KIF18A SPDYA TEX264 EGR2 SULT1A2 TNRC6B PRKAR2A FOXO3 SACK1E IP6K1 NRXN3 SNRPN NOB1 PSMC3 INSM1 LONRF1 IQCK LY6G6C CLEC18C MNAT1 SETDB1 MC3R RASGRF1 DEMA1 CRTC2 HHAT RPL27A SRR AKT3 KCNK9 EHBP1L1 RPP21 KDM3B C2CD2L NAA38 SNX1 PCBD2 PSMG1 SEMA6C CDC42EP5 AGPAT1 ZNF3 SUMO1 NRXN1 JHY TBX3 ACKR5 SIRT3 USP4 ZFP3 AQP10 EXOC4 RABEP2 SIL1 RPS6KC1 RPRD2 SKI ENSA GTF2A1L PLEKHM1 ADCY3 HAT1 SANBR ZBTB46 TLE5 ANKRD13B ARMH3 N4BP1 HYPK HMG20A GNAT1 CAMLG HLA-G DNAH1 NCKAP5L HSF5 C1QL4 KIAA1586 COX8C HMGN1 LCTL TNRC18 ITGAL CC2D2B RMND1 ARIH2 EEF1AKMT1 PAPOLG SPACDR MUSTN1 ATP6V1G2 ETF1 TENM2 EHD4 ACTG1 CAMKV CENPO AFF3 SMAD3 INAFM2 SEC23IP SIM1 MAZ DDX19A PLCB1 MAST3 CRTAM ENO4 SEMA4D ADCY8 TET1 JAG2 OR12D2 ANKFN1 CCNL1 NCF1 HSD17B12 CFL1 PHF21A TMEM161B UBAP1 TMEM18 EPB41L4B SNX8 CBX7 SGF29 CBLN3 CLEC18A CRAT PRPF3 FAM120B BRWD1 SACK1B PTPA IKZF4 DNAJB2 POLR2H TMEM89 RAB5B PPP6C TRIP12 SIPA1 SOCS2 C12orf43 NCKIPSD MPV17L2 TUT4 GNAO1 ALDOA AP3B2 ANKUB1 ATG13 ATXN7L3 TARS2 ITPR2 UBE3D MAP1LC3A KCNB2 RPE SOX5 KHDC1L PIK3R2 ZWILCH ZKSCAN4 PEAK1 ZFP36L2 SP9 RAPSN NTRK2 NT5C2 ANGEL2 PSMD13 SCAMP1 YPEL1 FIBP RCL1 GYS1 UNC13C CYFIP2 ULK1 NR5A2 NYAP2 RAD54L2 BABAM1 LEMD3 MPPED2 MARK2 NEMP1 RMDN1 TRPM3 STON1-GTF2A1L PREP KDM6B SEMA3G IZUMO1 PCDH7 DPAGT1 NMT1 MEA1 DOC2A LAMTOR4 MRPS21 LSM2 MYO1H NSMCE4A CACNA1D CHD2 CASTOR2 SLC45A3 PILRA SLC38A10 SRCAP DNAJC21 TRIM66 KLF16 HLA-F ADGRD2 TIE1 ZNF483 CYP17A1 CTBP2 TRDN ACP2 ZBTB35 ZNF704 DUSP7 ZFP57 SYNE1 CCNT2 NUP88 OPCML ZNF609 IL27 CHCHD3 BBS4 CORO1A NRIP3 CALHM1 SLC25A17 DDB2 ZNF408 FBXO36 ADGRV1 BBX TLR9 BEND7 TACR3 LENG8 SMIM21 ZNF446 DDIT4 ZBTB2 LEPROT MORC2 USP48 PRRT2 UBE2E1 PTGR1 GKAP1 ARHGAP27 MAST4 HSPA8 FOS OR5AR1 USP49 MVB12B LRRC37A PRDM2 ZNF559 KCNIP2 UMOD NCOA1 COL7A1 UBR4 LRRTM4 BORCS7 CAMK4 RNF133 MRPS35 SLC25A12 LMBR1L NPBWR1 GLYCTK SLC25A47 PER3 ATE1 CRIP3 RGS5 RSF1 GAS2 RHOBTB1 PARD3B MON1A PLD3 ZNF280B HIVEP1 NKAPL RBM5 RXRG C11orf58 DENND2B ZNF559-ZNF177 NEK4 SMIM8 FBXW12 MRM2 CLN3 VARS1 NPAS1 DLK1 MAP2K5 MUS81 C2 ZFHX4 C3orf18 IHO1 BAD CTSW ZBTB39 PHKG2 C15orf61 RHOA HPGDS DGKH C6orf15 DNAJC25-GNG10 MAP2K1 CIZ1 SEPTIN4 SCAI EPB41L4A NDUFS1 CDSN CKAP5 FAM120A C4B BCAP29 THSD7B BANK1 FBXL17 RNF43 MCL1 SMG6 MED20 SYCE2 GOLT1A OR2K2 DPYD TGFBRAP1 INPP5F PRR36 NARS2 ZDHHC18 DALRD3 DISP2 AJUBA THADA ARHGAP40 CLYBL FAM53C EIF4G3 AIF1 PM20D1 TRIM40 PRKAG1 NR4A2 PRSS8 SH3YL1 TCF19 ZNF324 HEMK1 MRPL43 SLC39A1 BNIPL RMI1 SCAMP4 RBM6 GJB7 MAGI2 FST ATP2A1 HROB CDKAL1 ASB16 BTBD7 WARS1 PTPRN2 PDE8B PABPC1L PTPRM GRID1 HAX1 CLIC1 PTPRK SLC25A20 TRIM31 INCA1 OR2B3 SYT10 ZCWPW1 CBX6 VRK2 YPEL4 TTBK1 PPP1CB CXXC5 SULF2 GP1BA BSN MAPK3 TAF6 HEXIM2 MST1 STXBP4 NOP2 MED9 HAUS4 TCF25 OASL PXMP4 PTPN5 GAB2 DENND4B MARCHF1 RIBC2 KIAA2012 ICA1L TWF2 DPP10 CISH KATNAL2 NT5DC2 TLCD3B MLEC POPDC1 DHX30 SIRAL2 FLT3 PKP4 NRBF2 CTNNA1 CLNS1A ATF7IP CFAP99 MC4R GPRC5B CETN3 MAPKAPK3 GAL3ST4 ZNF831 AARS1 YPEL3 ADTRP RBM15B APOBR KMT2B UBAP2L ZNF35 FBXL15 IREB2 AKAP8L KIAA0825 CTNNAL1 C14orf39 GHR CELSR3 SLC38A3 CDHR4 PPT2 TBX19 HMGXB3 SPIRE2 LCA5L ICE2 VPS11 ELP1 SPAG7 ACBD4 STAB1 TRIM39-RPP21 NHERF4 TTC36 KANSL1 STAG3 ZNF804B IQCF6 PEX16 CTPS1 SEC61A1 RBPMS2 TUBA1C NEUROD1 PIAS2 HNF1A GDF5 VGLL3 ERBB4 CBL LIN7C NIPBL METAP1D CACNA1C TMA7 NKX2-1 ZSCAN31 PDXDC1 TTYH1 STIMATE-MUSTN1 KDM4A CSMD1 IP6K2 SCUBE2 OLFM3 KLHL29 ATP8B3 MTCH2 UBTF ZNF660 EFS SMC1B KANSL1L ADARB2 HACE1 NR1D2 ABCF2 WDR82 ZNF133 OXER1 FUT8 KLHDC3 ZKSCAN1 DRC2 GMPPB GRIN3A RC3H1 AAMDC NOSTRIN GNL3 CIAO2A NFAT5 SYT13 CDC25A GPC5 CEP68 RAB29 NYAP1 PNPO TMEM245 REN ZSCAN26 CFB TRAPPC14 HLA-A HDAC5 MAP3K14 SEMA3F TFAP2D ZNF768 MAP3K19 GHSR ADO FKTN BRICD5 SPDYE5 CDC16 CAMTA1 TOMM7 FAXC ADAMTS7 PEX13 GEN1 RAB27B CRTC1 ZSCAN12 GABBR1 SMARCC1 ADAR ALKAL2 FAM131A ADGRB3 TBX6 MYSM1 BDNF SLC27A4 TRIM64C ZNF177 ZSWIM7 ZNF462 VGLL4 CUX2 TNXB HLA-DRA TMUB2 MOG CPEB1 TAL2 HNRNPK QNG1 VEPH1 MSANTD1 ESYT1 DDC POU1F1 RBFOX1 GTF2IRD2 RND1 SZT2 PANK3 GPR22 PRPH PSMD11 MAMSTR MDGA2 KBTBD2 TEPSIN LHB WSCD2 FEZF1 KAT8 WNT3 SPMIP2 RTBDN PRDX6 KMT5C CASD1 LGR4 SLFNL1 ASH1L SLC26A2 DDX19B SCAND3 BRAF USP10 HDHD2 ZNF436 HYAL1 COPZ2 SERPINC1 COX6B1 VSTM2L BMERB1 TRPC7 XYLT1 AKAP8 ECM1 PCNX3 DHX33 UBE3B SKOR1 PDS5B ITGAV ZKSCAN7 PSORS1C2 CELF1 MGA ST3GAL3 GPX7 PIN1 FMNL2 STOX2 SNX22 VWA5B2 FTO MYBPC3 ZNF207 PKD2L2 RABGAP1L HIBADH DNAJC27 PDZRN4 KLF1 AMIGO3 BAP1 AMBRA1 CENPW NABP2 SPRY4 SH3BGR PEX2 CATSPER3 CCNJ CPNE8 HSPA5 PARP12 NDST4 NTM SEC24A NALF1 SLC45A1 SLC4A9 OLFML2A ZNF324B LPAR5 NOTCH4 DDAH2 PUS1 FAM117B UBQLN1 XPO1 HLA-DQA1 REEP3 ZNF512 LRRTM2 UNC119B CERKL SUFU PPP2R2C CLCN2 ASXL1 AP4M1 PLCB3 HLF TRAIP PDE4C CYP20A1 SHTN1 PFN1 HSPA9 SCN2A PPP2R5D PEMT C3orf62 ECE2 BCDIN3D HNRNPH1 PUS10 PIP5K1B P4HTM TRPC6 ZNF699 TCF7L2 MAP3K10 AQP11 NFIX EXD1 PDPR ZNF536 ELOC MBLAC2 MSI2 CSNK2B ZKSCAN3 BMAL1 RORB ASCC1 CBX4 ABCG4 CASKIN1 CCNC NKAIN2 INTS4 SPPL3 LZTS2 MYO1A CIART DOCK3 CAMTA2 KIF1C SH2B1 TIPIN COX11 ATRNL1 STARD4 EP400 NDUFAF8 FRS3 PPP4C TCTA KBTBD4 VEGFA GABPB2 ZKSCAN8 CCND3 AAK1 TRA2A PAN3 BRIX1 NKIRAS1 CUL7 PRDM11 STIMATE PDE4B PSMD2 UHRF1 MAPK8IP1 CHAF1B F2 PRSS35 DIS3L SLC44A4 EGR4 PPFIA2 CGGBP1 KDM4C PRICKLE4 TMEM101 IK ZBTB10 IGDCC4 GPR139 DZANK1 MPIG6B GARIN5B PDE10A WNK1 NFE2L1 ATF6B TOMM6 SFMBT1 ANKRD11 ZFYVE9 CALR SPRED2 DAG1 MFAP3 GLT8D1 CBX1 SLIT3 ABHD17A NUDT14 FUT2 LY6G6F IQCH PCSK1 RNLS CYP21A2 EHMT2 CHD4 LHCGR NR0B2 SOX14 ANXA2 API5 SEMA6D THRB POM121C DMAP1 CTF1 DTD1 SNX32 PRKCB ALPK1 CENPV SPDYE3 LRFN2 RAD23A RNF4 SULT1A1 LDB1 NPTXR C14orf93 MADD PHC2 GRIN2B TROAP SATB2 TTC19 MAD1L1 HIPK3 SFT2D2 GPN2 KIF18B ITIH4 GABRG1 GPX5 STK33 OLFM2 BYSL LPP DDX46 FBXO9 ERBB3 BEGAIN WWP1 PLCD3 GCDH DNAJC25 DDX23 EIF3A SKIC8 XPNPEP3 CHN2 CREB3L1 ZRANB2 CSTF3 PRDM13 SREBF2 TET2 TRIM52 SLC39A13 RTL1 NFU1 OMA1 GRK5 DNAJB7 GPX1 POC1B TIGD6 ASPHD1 AAGAB ABHD14A TNKS ENTREP2 CDK2 SEMA4G RABEPK STH TUFM CACNA2D2 CILK1 BACH2 DPF3 SWI5 ASAP1 TMEM219 SMARCD3 NRG2 RASIP1 FZD2 JADE2 POMC SLC41A1 NFS1 C3orf38 WNT10B NQO1 SYTL2 ZNF799 MAST1 MYO6 CIMIP7 FAM114A2 ARF3 EIF4E3 NEGR1 PIGL NCOA6 PRMT5 GGT7 NUCKS1 KLHL3 TM9SF4 BSX RERE SIX1 PDE6G DENND4A MRE11 METTL15 DET1 HOMER2 NUP160 GET1 FSD2 HLA-DQB1 RARS1 CCHCR1 ALG10B PTPRF COG5 ZNF362 IRF1 CSNK1G1 MTIF3 CHD3 HNRNPA0 ZDHHC14 ATXN2L H2AX ACTR1A SEZ6L2 KMT2D RBM23 SKIC2 ARL17B NDUFS3 HBP1 NBEAL1 VWA7 ZNF654 GMNC KCTD13 HSPA1B PARG SNAPC5 MRPL2 CNPY4 MAP3K11 GTF2I FSCN2 DUS4L NPEPPS SLC22A7 PPA2 SPNS1 MFSD2B NDUFS4 SIX4 TCF4 PRPF40A CFAP119 RUVBL1 LRP1B CHMP4B OPRL1 TSR1 PDILT BEND6 ZSCAN9 GTF2IRD2B TTC17 TREX1 CCDC170 ZEB2 SCMH1 PALM DRC12 LAMB2 ZNF132 NOP56 RABEP1 MUC22 NUP210L HEXIM1 MCM7 HYI NOL4L PRRC2A DBF4B DGKZ KLC4 LMX1B YY1AP1 LEF1 SLC4A1 NREP CCDC43 MACROD2 LRP4 PPM1F NFIB TSLIG2 MVP ZSCAN21 ZSCAN23 CHAC1 IDH3B FLRT1 HMBS PTPRD PPIL2 BRD3 NELFE HSPA1L PPP1R9A CHMP2B QRICH1 TRIM15 CELF2 DCAF4 GATAD2B NPIPB6 SPC25 TBC1D16 MEPCE TMEM59L TOM1L1 ARB2A LEPR OLA1 UPK1A TP53INP2 LRRC37A2 EVI5L LTAP1 GPX6 ACADL DST ELFN2 ALKAL1 CCDC51 BET1L MVK JMJD1C TLE3 BMPR2 SLC24A3 SMARCAD1 TBKBP1 CAMK1D TOP3B WHR1 PGBD1 REXO1 DNM1 TRIM41 KNOP1 RGS12 KCTD8 TTC23L SPTBN5 SPINDOC DCAKD GAREM1 SUOX PBX3 CLMP ETV5 GPD2 ELOA2 LMF1 BRD4 IDNK TMEM135 PCLAF ADAM11 TAOK2 IMPDH2 HARBI1 UBE2R2 NCOR1 RPTOR EMSY CPNE3 NLRX1 EGR1 FAM120AOS ST8SIA1

Column: supplementary_tables.xlsx-S16-Table_S16_Significant_gene_associations_with_ANM_identified_by_MAGMA
Genes (734): HCAR3 TMEM86B APTX CIMIP7 GSTM4 RBBP8 HLA-DQB1 SDR9C7 RNF5 SIRT1 GTF2H4 NELFE BLOC1S2 NCAPG2 SLC25A16 RNF220 SLC16A10 PLCL2 MICA BAG6 BMPR1B GTF3C2 CATSPER2 PPARG H2AZ1 KNL1 HTR3D R3HDM2 SURF4 FGFRL1 MFSD2B PPT2 MEMO1 ZMYND12 NEB YIPF4 FANCA GCKR ZBTB9 GARIN5B NR5A1 EHMT2 PRRT1 NLRP9 MYPN SEPTIN14 PPP1R18 XBP1 TMEM169 NSUN4 MSL2 BRSK1 HAPSTR1 SNRNP35 PRDM7 HEATR3 HCAR2 ZNF346 TMEM238 PMF1 CHAC1 MAPRE3 RTF1 LRRC43 OR12D3 HLA-DQA1 GDI2 POLR3K ZNF276 SCAND1 ASH2L GPC2 CCDC117 SNX17 BMP4 GNL1 CCNT2 HELB NCR3 SPRYD7 OGFOD2 XRCC5 ADGRA2 RIMKLA DDX5 SLC25A44 ERBB2 RSL1D1 EIF5B PPP1CB MTRFR CPSF4L MSI2 COG1 KCNRG PSORS1C2 ZFYVE1 TP63 RHOF IL20RB PITPNM2 H2BC11 RREB1 AKT1S1 IL4I1 MRPS17 REV3L ZNF341 CSF3R VARS1 TIPARP STARD3 C5orf47 SETD2 DCAF4L1 TRIM8 LTA ZNF594 PCCB GPN1 MLEC CWH43 TMEM120B ZAR1 PEX11G DNAL4 CDHR2 SRP9 SBNO1 GMPR ICA1L MCM6 NT5C2 CDK2AP1 ACMSD ACSBG1 KLHL21 FAAH USP6 SPINT1 FIRRM LSM1 STRC SLC34A1 CRLS1 UBXN2A CSNK2B TRIM54 MICB MAK ELL3 TDRD3 PRPF39 CLIP1 TASOR2 NOP58 H2BC12 LOC728392 FKBP3 SELL EXD1 RASAL2 TM6SF1 HLA-A TRAPPC14 RBM12 GSPT1 HELZ2 NFKBIL1 VWA7 C15orf40 PPP1R1B HSCB MSH5 TRAF3IP2 CEP89 GSDMB LSM2 H2AC12 AGBL5 RHBDL2 QRICH1 UQCRH ABRAXAS1 VAT1 HLA-C RAB11FIP1 SENP7 EXOC8 HSD17B6 NADK2 GET1 TOGARAM1 GNAT2 LRRC41 IDH3A ZNF713 ADNP HSPA1A ZSCAN29 PDIA3 PIWIL1 IL11 RNF114 PEX5 TMEM163 ZXDC ADSS2 JOSD1 SLC10A4 DDX17 ELOVL2 ADRB3 ZNF208 GCM2 NUPR2 REV1 ZFP3 DEPTOR NBR1 TMEM106A RSRC2 C22orf39 NDFIP2 SPRTN POU5F1 PRR3 BABAM2 NUP88 OSGEP POMGNT1 PNMT KIFAP3 TNPO3 CORO7 MAP3K19 FOXN2 RPUSD2 ARL4D CBFA2T3 ARID3A CPNE1 NICN1 FOXO1 AGER ATAD2B OOEP TCF25 TSBP1 ZCCHC8 JMJD7 HYPK LARP1 KLHL25 LTK PTPN23 RPL28 AGPAT1 ARL14EP ZNF513 AS3MT EPHX1 CDK12 CHGB JMJD7-PLA2G4B CORO7-PAM16 DENND1A COX6B2 SCIMP HLA-E CYP21A2 PRRC2A HMOX2 DDR1 HDGFL3 P4HTM DDX43 XRN1 CC2D2B PMF1-BGLAP ZNF98 CWF19L1 ATF5 MAP1A TRMT6 NRBP1 CKMT1A PFKM KIF4B DIABLO MPIG6B USP37 DNAH14 ORAI1 SELE C4B HLA-B FRYL SURF1 TOP3B ORC6 PPIH SLC30A3 ETAA1 LHCGR ZFP57 NOP2 PBX2 HLA-DRA TOMM22 EIF4EBP1 STON1 ZNF512 GTF2A1L HLA-DQB2 HSPA1L BRME1 NACA CFB HLA-F F12 MCM10 MRPS18C ITPKA PTGES3 RIF1 METTL18 CCDC121 CHD7 FAXDC2 HSPBP1 ZNF143 FGFR1 NKAPL TRIM26 MSH6 ZNF728 GORASP2 RRAGC KMT5A LY6G5C SLCO4A1 SETD1B NUP62 PITPNB LYG1 TRMT61A ZKSCAN4 KPNA3 PRIM1 KMT5C FAAP24 UBXN4 EMILIN1 VPS9D1 THAP3 HSPA1B SMU1 FBXL20 TFAP2C UROC1 CHEK2 SPRY4 TSC22D2 RAD52 TENT4A ARPP19 TCAP CDC16 POLG CLIC1 TP53BP1 CNNM2 RHOA CBFA2T2 ASB8 NSG2 LST1 EBPL FGFR4 KCNK3 UBE2S STKLD1 CNP FRMD5 KDELR3 ABHD2 UNC5A BRF2 ZNF232 YBX1 NLRP8 ATP6V1G2 MIS18BP1 CBY1 LBR NBEAL2 EGFL8 FANCI CCNJ TNFRSF17 HCAR1 RAD51 UIMC1 OCIAD1 DDIT4L CAPRIN2 NECAB3 MPHOSPH9 MCM8 TRIM33 SUN1 ZNF257 OIP5 PPM1G GPANK1 C1QBP PPIP5K1 C2 HLA-DOB PHF13 BCL2L11 ARL6IP4 TMEM214 MRPL22 MORN3 MTNAP1 GTPBP1 ELP6 TBC1D1 IPO8 SRPK1 ADH5 DMC1 ATCAY CIT SCAP RPL13 GAB2 CAD USP35 STX6 BNC1 BOD1L1 DIDO1 DNAJB14 STAR ZFP42 SUPT7L USP3 SCYL3 NARS2 SLC25A12 GRIP1 VPS35 L3MBTL3 MTMR11 KRTCAP3 CARF ROMO1 CLDN19 DCUN1D4 ZRANB1 ZNF704 CCHCR1 ELAVL2 SUN2 DNA2 GEMIN5 APOM R3HDM1 MR1 DPPA3 ZNF638 CFAP100 FNDC4 CCDC12 ABCB9 PRKAR2A TUBB TRIM31 AIF1 FAF2 PNP SPIRE2 RILPL2 AARSD1 ATRAID LY6G6C TNXB NMRK2 SLC5A6 CHUK SPATA31H1 RBM46 LRRC66 SKIC2 CNOT8 SYCP2L NEURL4 PVRIG ZNRF3 ZBTB12 YBX3 BTBD1 ODAD4 NLRP11 TMEM150B PPP2R3A FERMT1 NANOS3 TTC28 DAPK3 WDR5B MED1 KCNG2 STON1-GTF2A1L PGAP3 AMPD2 MARF1 INHBE CHCHD2 USP7 P3H1 GPCPD1 PPP6R1 ACTR1A KLHL18 TXNDC9 GPRIN1 CCDC106 SLC30A9 LHFPL5 TGM7 DERL2 OCIAD2 TSR1 ZFPM1 FANCM EAPP ZSCAN31 CHP1 GOT1L1 WHR1 CLTB ZPBP2 DEF8 PTGES3L KNTC1 MAPKBP1 OTUD7B HELQ CKMT1B NFS1 ZNF580 SERF2 LCMT2 CPN1 SLC60A2 CGREF1 DHX33 DNAJA3 HK3 HLA-DQA2 DALRD3 DAPP1 HAT1 NBEAL1 CDKN1B RPL27 RNF44 PPM1F KLC1 IRF5 CPEB4 DNAJC5G DCAF4 RABEP1 SLC4A1AP SV2A SUMF2 LAMTOR3 DNAJC11 RFPL4A TBC1D17 TCF19 GID8 RAD54L PREB CHD4 U2SURP ESYT2 BLNK CDSN SIRAL2 PTPRJ ZNF729 TCTA DPYSL5 VASN TRIM13 DENND5B STAG3 USPL1 TRIP12 CTBP2 SHCBP1 EXO1 KHDC3L MUCL3 IFT172 PHKG1 DAXX RLBP1 UBE2L3 SAPCD1 PTGES3L-AARSD1 NIPSNAP2 WDR76 INO80 LYG2 ZNF518A RMDN3 GPSM3 SLC17A9 MAPDA IHO1 SLC44A4 LOC100507221 UPF3A SPATA2 FBXO36 TGM5 CCT6A SNX6 SLC66A2 C11orf58 APEX1 VCF1 ORMDL3 HERC4 LCT DDX39B CCDC30 C6orf47 TRMT61B BRCA1 SFTA2 WBP1L ABCF1 DNAJC12 EGLN1 DYNC1I2 LPAR5 ACACA EIF4E IER3 CDIP1 IER5 WDR46 METAP1 LRRC32 OPA1 RAD18 RND2 STAG1 KHK HNRNPH3 TAPBP KIF9 ABHD16A NLRP4 MPV17 DDAH2 DAG1 ATOH7 SLC9A8 LURAP1 ACSL1 RBM39 RUNDC1 MYCBP AKAP13 TUBB3 KLHL28 SERINC4 PSORS1C1 RPAIN ABCC5 REXO4 ZNF91 LYST NDUFAF1 IFI35 BAZ2A EIF2B4 SPATA18 GPS2 CC2D1A WDR12 GMEB2 DNAJA1 ZNF676 NRM BAHD1 PARL NUSAP1 ITSN2 OR2B2 WDR43 PPP5C MC1R SHISA7 ZC3H7A MFAP1 C6orf15 SGCB FAM227A GJA9 LY6G6F RBM26 FSHB CHAMP1 TUBGCP4 CLPS ATF6B PSPH HOXD3 NOTCH4 TLK1 SENP1 LRRN4 SPDYA BRWD1
